Source: Rummagene, which extracts columns of genes from supplementary tables. Genes are given as human symbols even where the study used another organism, and not in the table's order.

Genes (6): EGFR, NRAS, PDGFRB, KIT, PIK3CA, KRAS
Column: fonc-10-00236.nxml--Fed_II; fonc-10-00236.nxml--Unnamed_4
Caption: analysis. The retrospective analysis verified the concordance rate among the different institutions (inter-laboratory concordance, **Table 1**)  Mutations detected on a common sample set (n = 20) by the University of Naples Federico II with relative allelic frequencies and relative results obtained among all the participating institutionsGenePIK3CAPDGFRKRASNRASKIT–EGFR

Paper: PMC7078327
